Paper: PMC11100035
Source: Rummagene, which extracts columns of genes from supplementary tables. Genes are given as human symbols even where the study used another organism, and not in the table's order.

Column: 12888_2024_Article_5795.nxml-Table_1-Gene
Genes (5): TMEM45A G3BP1 NCEH1 GAPDH MAF
